Source: Rummagene, which extracts columns of genes from supplementary tables. Genes are given as human symbols even where the study used another organism, and not in the table's order.

Genes (60): ABCB7, ABCC1, ACTA1, ACTB, ACTG1, ACTN4, ADCYAP1, ALPG, ANPEP, ANXA1, ANXA10, ANXA11, ARF1, ATP1A1, ATP4A, AURKAIP1, BSG, BTG1, BTRC, C1R, C1S, CA2, CCN2, CCND1, CD9, CDKN2A, CDS1, CEACAM6, CELF2, CHD2, CHEK1, CLTB, CPA2, CRIP1, CYBB, DRD5, EEF1B2, EIF1AX, ELF3, ENO1, EPHA4, GPR68, GPX1, HDLBP, HIF3A, IL1RN, MBD3, MRPL12, OPRL1, PARD3B, PHB2, PTBP1, PTMA, RABL6, TLE5, VCAN, WNT4, ZEB2, ZFP36L1, ZMIZ1
Column: GCC-46-914.nxml--Gene_symbol

Genes (63): CCN2, CELF2, CERS6, CHD2, CRIP2, DUSP6, DUT, EEF2K, EFHD2, EIF5A, ELF3, EMILIN1, EMP1, ENAH, ENO1, EPHA4, ESRRG, F3, FCGBP, FKBP8, FMOD, FOXA2, FOXD4L1, GAST, GATA5, GHRL, GIT2, GKN1, GNAI2, GNAS, GPR68, GRN, HDGF, HDLBP, HERC2, HIF3A, HINT1, HSPA1A, IFITM1, IL32, IL6ST, ITGB1, ITPR3, JUND, KLK6, LGALS3BP, LRP1B, LY6E, MACF1, MLF2, MMP11, NMI, NUCLEOLIN, ORM2, PTBP1, RACK1, RBM17, RBM19, TCF7L1, TIMELESS, YBX1, ZMIZ1, ZNF480
Column: GCC-46-914.nxml--Gene_symbol_1

Genes (56): CDKN2A, EEF2K, EIF1AX, EIF5A, H2BC21, HSPA1B, IGFBP7, IL6ST, ILK, INTS6, ITGB1, ITPR3, LGALS1, LGALS3BP, LRP1B, LY6D, LY6E, MACF1, MAST4, MBD3, MDK, MKLN1, MMP11, MT1F, MTSS1, MYH9, NABP1, NMI, NT5C, NUCLEOLIN, OPRL1, PADI1, PDLIM1, PDLIM7, PFKP, PGM5, PPFIBP2, PPP2R1B, PRKCSH, PRKN, PRMT1, PTBP1, PTBP3, PTMS, PYCR2, REPS2, RNASE1, RPL18, RPL3, S100A10, S100A16, S100A2, S100A6, S100A8, S100A9, SNRPB
Column: GCC-46-914.nxml--Gene_symbol_2

Genes (51): BEST3, BTG1, EIF3J, ESRRG, GATA5, HSPB1, PCBD2, PDIA3, PHB2, PLXNB2, PPP1R1B, PPP2R1B, PRKCSH, PRMT1, PTBP3, PTMA, PTMS, PYCR2, RAB40C, RBM17, REPS2, RHOD, RPLP0, RPS5, S100A6, S100A7, S100A8, S100A9, SERBP1, SERPINA3, SET, SFN, SLAMF7, SNRPB, SNX6, SPARC, SPON2, SVIL, TFF1, TFF2, TIMP1, TKT, TM4SF4, TRIM2, TSPAN1, WNK1, WNT4, YBX1, ZEB2, ZFP36L1, ZNF480
Column: GCC-46-914.nxml--Gene_symbol_3

Paper: PMC7165894
